Paper: PMC10662703
Gene lists read by software from the paper's tables and supplementary files (Rummagene). Names were converted to human gene symbols, whatever the organism studied; row order is not kept.

Column: pone.0294687.s001.docx-2-Gene
Caption: v.1.3.1 [28]. The newly sequenced mitogenomes were deposited in the Genbank (S1 Table in **S1 File**)  (DOCX)  Click here for additional data file
Genes (13): MT-ATP6, MT-ATP8, MT-CO1, MT-CO2, MT-CO3, MT-CYB, MT-ND1, MT-ND2, MT-ND3, MT-ND4, MT-ND4L, MT-ND5, MT-ND6

Column: pone.0294687.s001.docx-3-Gene
Caption: v.1.3.1 [28]. The newly sequenced mitogenomes were deposited in the Genbank (S1 Table in **S1 File**)  (DOCX)  Click here for additional data file
Genes (5): MT-ATP6, MT-ATP8, MT-CO1, MT-CO3, MT-CYB
